Paper: PMC9068163
Source: Rummagene, which extracts columns of genes from supplementary tables. Genes are given as human symbols even where the study used another organism, and not in the table's order.

Column: APJCP-22-3467.nxml--Symbol
Caption: genetic sequences in RNA samples converted to cDNA. The primers used are illustrated in **Table 1**  Primers Sequences for RT-PCRP53RbAPCPTENGSTA1CATSODGPxβ-actin
Genes (6): TP53, SOD1, GSTA1, APC, PTEN, CAT
